Paper: PMC11016721
Source: Rummagene, which extracts columns of genes from supplementary tables. Genes are given as human symbols even where the study used another organism, and not in the table's order.

Column: mmc2.xlsx-Table_S4-Mapped_gene_s
Genes (19): ACOXL FCGR3A ENTPD1 HSPA6 MCTP2 SLC35F2 NINJ1 ATXN2 RBBP5 IKZF1 CC2D2B HMSD CR2 CREG1 GALM GSDMA CCR7 SLFN12L HLA-C

Column: mmc2.xlsx-Table_S4-Unnamed_5
Genes (13): CCR2 ENTPD1 CR2 GRIK2 NOTCH4 IL2RA LCT FIRRM FCGR3A FUT8 TNFSF13B CTLA4 BCL2A1

Column: mmc2.xlsx-Table_S4-Unnamed_6
Genes (10): SEC63 SELE HLA-DRB5 SLFN12L PTGDR FCGR3A SLC26A3 TSBP1 ENTPD1 FCGR2C

Column: mmc2.xlsx-Table_S4-Unnamed_7
Genes (12): CD247 TSBP1 TSTD3P CD4 NAT8 FCGR2C ENTPD1 LCT SINHCAF PTGDR FCGR3A CIITA
